Paper: PMC3046174
Source: Rummagene, which extracts columns of genes from supplementary tables. Genes are given as human symbols even where the study used another organism, and not in the table's order.

Column: pone.0017012.s010.xls-Hoja1-Unnamed_65
Caption: from them (Figure S2). The analysis of differentially methylated genes (DMA) is shown in **Table S5**  Beta value and genes differentially methylated in more than 10% of ALL samples. Different subtypes of leukemia or controls are color-coded. PB: Peripheral Blood mononuclear cells from healthy donors; CD3: CD3+ cells from PB and CD19: CD19+ cells from PB. PcG: targets of polycomb repressive complex 2 (PRC2). Light Red: genes hypermethylated in more than 10% of ALL samples. Light Green: genes hypomethylated in more than 10% of ALL samples.(XLS)  Click here for additional data file
Genes (361): ABCA1 ABCB1 ABCB4 ABCC2 ABO ACVR1B ACVR1C ACVR2B ADAMTS12 ADCYAP1 AFDN AGTR1 AHR AIM2 ALK ALPL APBA1 APBA2 APP AREG ASCL1 ASCL2 AXL BCAM BCL2L2 BCL3 BCR BDNF BMP2 BMP3 BMP4 BMP6 BMPR1A CADM1 CADM4 CALCA CAV1 CAV2 CAVIN3 CCKBR CCN2 CCNA1 CCND1 CD1A CD40 CD44 CD81 CD86 CD9 CDH1 CDH11 CDH13 CDH17 CDH3 CDKN1C CDKN2B CEBPA CFTR CHD2 CHFR CHGA CLDN4 COL18A1 COL1A2 COL4A3 COL6A1 CRIP1 CRIPTO CSF1 CSF1R CSF3 CSF3R CTNNA1 CTSH CTSL CXCL8 CYP1A1 CYP1B1 DAPK1 DCC DDIT3 DES DHCR24 DIO3 DLC1 DLK1 DLL1 DNAJC15 DSG1 DSP DST DUSP4 EFNB3 EGF EGFR EGR4 EPHA1 EPHA3 EPHA5 EPHA7 EPHA8 EPHB1 EPHB2 EPHB3 EPHB4 EPHX1 EPO EPS8 ERBB3 ERBB4 ERG ESR1 ETV1 EXT1 EYA4 F2R FABP3 FES FGF12 FGF2 FGF3 FGF5 FGF8 FGF9 FGFR2 FGFR3 FHIT FLT1 FN1 FRZB FZD7 FZD9 GABRB3 GADD45A GALR1 GATA6 GJB2 GNG7 GNMT GP1BB GRB10 GSTM1 GSTM2 GUCY2D HCK HDAC9 HIC2 HLA-DPA1 HLA-DPB1 HLA-DQA2 HLA-DRA HLA-F HLF HOXA11 HOXA9 HOXB13 HOXC6 HPN HPSE HS3ST2 HTR1B IAPP ICA1 ICAM1 IFNG IGF1 IGF2 IGFBP2 IGFBP3 IGFBP6 IHH IL12A IL12B IL17RB IL18BP IL1B IL2 IMPACT INHA INS IRAK3 ISL1 ITGA2 ITGB4 JAG1 JAG2 JAK3 KCNQ1 KDR KIT KLF5 KLK10 LAMB1 LAMC1 LEFTY2 LIG3 LMO2 LMTK1 LOX LRP2 LTA LTB4R LYN MAF MAP3K1 MAP3K8 MAPK12 MATK MC2R MCC MECOM MEST MKRN3 MLF1 MME MMP14 MMP2 MMP8 MMP9 MOS MPO MST1R MT1A MYBL2 MYCL MYCN MYH11 MYLK MYOD1 NBL1 NEFL NEO1 NES NFKB1 NGF NGFR NOS2 NOS3 NOTCH3 NPR2 NPY NR2F6 NRG1 NTRK2 NTRK3 NTSR1 OAT OGG1 ONECUT2 OPCML PALM2AKAP2 PARM1 PAX6 PDGFRA PDGFRB PECAM1 PENK PGF PGR PHLDA2 PI3 PITX2 PLA2G2A PLAAT1 PLAT PLXDC2 PMP22 PODXL POMC PROK2 PROM1 PTCH1 PTGS1 PTGS2 PTHLH PTPN6 PTPRG PTPRO RAB32 RAD50 RAD54B RAF1 RARA RARB RARRES1 RASGRF1 RBL2 RBP1 RET RHOH RIPK2 RIPK4 ROR1 ROR2 RYK S100A2 S100A4 SCGB3A1 SEMA3A SEMA3C SEMA3F SERPINA5 SEZ6L SFRP1 SFTPA1 SGCE SHH SLC22A3 SLC5A8 SLC67A1 SLIT2 SNCG SOX1 SOX17 SOX2 SPDEF ST6GAL1 TAL1 TBX1 TERT TES TFAP2C TFPI2 TGFA TGFBI TGFBR3 THBS1 THBS2 THPO THY1 TIMP3 TJP1 TJP2 TM7SF3 TMEFF2 TMPRSS4 TNC TNFRSF10A TNFRSF10D TNFRSF1A TNFRSF1B TNK1 TP73 TRIM29 TRIP6 TRPM5 TUBB3 TUSC3 TWIST1 TYRO3 VAV2 VCAN VEGFB WNT1 WNT10B WNT2 WT1 ZMYND10 ZNF215 ZNF264 ZP3
